Source: Rummagene, which extracts columns of genes from supplementary tables. Genes are given as human symbols even where the study used another organism, and not in the table's order.

Genes (9): AXL ASXL1 APC ARID1A ATM BRAF AR BRCA1 ALK
Column: data_sheet_3.docx-0-AKT1
Caption: Click here for additional data file

Genes (9): CTNNB1 CDKN1B DDR2 EGFR CDH1 ERBB2 CDKN2A CHD1 FGFR1
Column: data_sheet_3.docx-0-BRCA2
Caption: Click here for additional data file

Genes (9): HRAS FGFR3 FOXA1 GNAS JAK3 JAK2 IDH1 KIT KRAS
Column: data_sheet_3.docx-0-FGFR2
Caption: Click here for additional data file

Genes (6): NF1 MTOR NKX3-1 MED12 MET MLH1
Column: data_sheet_3.docx-0-MAP2K1
Caption: Click here for additional data file

Genes (9): NRAS RET PDGFRB PIK3CA PDGFRA PTPN11 RB1 PTEN ROS1
Column: data_sheet_3.docx-0-NOTCH1
Caption: Click here for additional data file

Genes (8): SPOP SMARCB1 SMARCA4 ZFHX3 STK11 VHL SMO TP53
Column: data_sheet_3.docx-0-SMAD4
Caption: Click here for additional data file

Genes (11): KMT2D NOTCH1 ERBB2 ROS1 SPOP PIK3CA CDKN2A ALK KRAS ARID1A TP53
Column: fonc-07-00109.nxml--Gene
Caption: The 32 mutations were manually compared to the COSMIC, ExAC, and ENSEMBL (dbSNP1**4**)  Somatic variants in ovarian clear cell carcinoma and their reported RsID and status in the COSMIC databaseARID1ANOTCH1PIK3CAROS1KMT2DCDKN2AaTP53aTP53KRASALKERBB2ARID1AaPIK3CAaSPOP

Paper: PMC5447048
